Paper: PMC11326850
Source: Rummagene, which extracts columns of genes from supplementary tables. Genes are given as human symbols even where the study used another organism, and not in the table's order.

Column: jiae032_supplementary_data.docx-0-Marker
Genes (13): CD8A SDC1 CD27 KLRG1 CD86 CD38 CD4 CD14 OLR1 NCAM1 IL3RA FUT4 CR2

Column: jiae032_supplementary_data.docx-6-Parameter
Genes (5): CCL21 TPO IL27 IL3 CCL19
